Paper: PMC11936501
Source: Rummagene, which extracts columns of genes from supplementary tables. Genes are given as human symbols even where the study used another organism, and not in the table's order.

Column: ART-77-439-s001.xlsx-Supplementary_Table_5_-_DMPs-Gene
Genes (192): ADAM23, ADAMTS1, ADAMTS6, ADIPOR2, ADORA2A, AIP, ALCAM, AMBRA1, ANKFY1, ANKRD11, APEH, ARHGAP32, ARHGEF10, ARID5A, ASXL2, C2CD5, CA5A, CBFA2T3, CCDC12, CCDC93, CD248, CD3E, CDC42BPB, CDKAL1, CHN2, CMC1, COA1, COL9A3, COMMD3, CORO2B, COX19, COX4I2, CRAMP1, CS, CSNK1G2, CSTA, CTCF, CTSZ, CXCR5, CYRIB, DCBLD1, DCHS1, DDX50, DECR2, DENND2D, DRGX, DYNC1LI2, EHD1, EIF4A1, ELOF1, ERCC3, ERICH6, ERN1, ETNK1, F2R, FCER1G, FCHSD1, FCHSD2, FNDC3B, FNDC5, FOXK1, FRMD4B, FTO, GALNT6, GLCCI1, GNG7, GPR15LG, GRK5, HDAC4, HECA, HRH2, IGF2BP3, IGF2R, IGFBP4, IL12RB2, IL1R2, IL21R, IL27RA, IL2RB, IQSEC1, IRF1, ISG20, ITGB2, ITPKB, KCTD13, KIF26B, LAMP3, LBH, LCK, LIME1, LIPN, LMO4, LMTK1, LPAR5, LPCAT1, LRRFIP1, LZTS2, MACROD1, MAP7, MED12L, MEPCE, MFAP5, MTURN, NADK, NAPA, NCK1, NDUFS8, NRF1, NRM, NSRP1, NUCB2, OCSTAMP, PATL2, PGPEP1, PHLPP1, PIEZO1, PIGL, PITPNM2, PODXL2, POLE, POMGNT2, PRG2, PRICKLE2, PRKCA, PRKCH, PRKRIP1, PTPRCAP, QPRT, RASA3, RIN1, RNF44, RORC, RPN1, RPS6KB2, RSAD2, RTP5, RUNX3, SAFB, SAP30, SERINC5, SESTD1, SHANK2, SHQ1, SKI, SLAIN2, SLC10A1, SLC22A15, SLC51A, SLC68A1, SLC6A4, SOAT2, SPIN1, STING1, SYT7, TAPBPL, TBCD, TENT5A, TFAP4, TGFB1, TIMP2, TIPIN, TMEM52B, TNF, TNFRSF10D, TNFSF4, TNS3, TOMM70, TPST1, TRIM26, TRIM27, TRIM38, TRIT1, TSSK4, TVP23A, TXK, UBALD2, UBR4, USP36, USP38, VPS26B, WDFY1, WDR27, ZBTB48, ZC3H12D, ZC3H3, ZCCHC14, ZFP36L1, ZFP69B, ZFYVE28, ZNF423, ZNF710, ZNF853

Column: ART-77-439-s001.xlsx-Supplementary_Table_8_-_eQTMs-Gene; ART-77-439-s001.xlsx-Supplementary_Table_13_-_DEGs-p-DEG
Genes (537): ABI2, ABR, ACAA1, ACLY, ACP2, ACSL6, ACTMAP, ACVR1B, ACVRL1, ADAMTS1, ADAP2, ADORA2B, AGFG2, AGPAT3, AK1, AK2, AKIRIN1, AKR1A1, ALDH3B1, ALDH4A1, ALDOA, AMPH, AMZ2, ANKRD49, ANP32A, AOAH, AP1S1, APLP2, ARHGAP1, ARHGAP26, ARHGAP30, ARHGEF11, ARID3A, ARMH3, ARPC1A, ARRB1, ASGR1, ATF7IP2, ATP5F1B, BCKDK, BCL11B, BCL2L2, BLVRA, BMI1, BST2, C19orf38, C1RL, C1orf162, C2, C2orf42, C5orf24, C6orf47, CALCOCO2, CALM1, CALML4, CAMK2N1, CAMKK2, CAP1, CAPG, CARNS1, CARS1, CATSPER1, CBFB, CCDC14, CCDC159, CCDC69, CCNB1IP1, CCR1, CCR2, CCR5, CCR6, CCRL2, CD163, CD2, CD247, CD300C, CD300E, CD300LF, CD3E, CD3G, CD6, CD63, CD69, CD86, CDC16, CDC42BPB, CDT1, CENPK, CENPW, CES2, CHD4, CLCF1, CLEC2D, CLEC4D, CLEC4E, CLEC6A, CLIC1, CLNK, CLPB, CMC1, CMPK2, COL8A2, COPS8, COQ10A, CPVL, CREBZF, CSF1R, CSTA, CTDSPL2, CTNNA1, CTSA, CTSD, CTSH, CTSZ, CXCL16, CXCR6, DAGLB, DAPK1, DENND1A, DENND2D, DGLUCY, DHX16, DLG4, DNAJA4, DNAJC7, DNMT3A, DOK1, DRAM1, DTX3L, DUSP6, EHBP1L1, ELMO1, EOMES, EPHB2, ERC1, ERLIN1, ETNK1, EXOC3L1, F2R, FAIM, FAM114A1, FAM13A, FAM76A, FANCA, FASLG, FBXO3, FCAR, FCER1G, FCGR3A, FCRL6, FES, FGD4, FKBPL, FLCN, FRAT1, FUT4, FXYD6, GADD45B, GALNS, GAPDH, GAS7, GBA1, GDF11, GDPD5, GIMAP8, GLE1, GLYR1, GM2A, GMEB1, GNA15, GNPDA1, GOLGA2, GPATCH3, GPR171, GPR68, GRB2, GRIP1, GRK3, GTPBP2, GYPC, GZMB, GZMM, HAAO, HADHB, HAUS3, HCK, HCLS1, HDAC4, HDLBP, HK2, HK3, HNRNPAB, HNRNPUL2, HOXB3, HSPA6, ICAM1, ICOS, IDH2, IFFO2, IFI30, IFI6, IFITM3, IFNGR2, IFT46, IL10RB, IL1RN, INPPL1, IQCE, IRAK3, IRF1, IRF5, ITGAM, ITGB2, ITPKC, ITPRIP, ITPRIPL1, ITSN1, IWS1, JPH4, KCNE1, KCNE3, KCNIP2, KCNQ1, KDM2B, KIAA0319L, KIAA0930, KIF1C, KIR2DL1, KIR3DL1, KIR3DL2, KLF12, KLHDC1, KLHDC2, KLHL18, KLRB1, KLRD1, KLRF1, KLRG1, KLRK1, KPNA5, LAMP1, LAMTOR2, LASP1, LBH, LDLR, LDLRAD3, LGALS1, LILRA1, LILRA3, LILRA5, LILRB1, LILRB2, LILRB3, LILRB4, LIPN, LMO2, LNP1, LOXL3, LPAR5, LPCAT1, LRATD2, LRP1, LTB4R, LTBR, LY9, LZTFL1, MACROH2A1, MAF, MAFG, MAP3K3, MAP3K5, MAP4K4, MARCO, MARVELD1, MBLAC2, MEFV, MFSD8, MITF, MLLT11, MMP19, MMP9, MOSMO, MPEG1, MRAS, MRPL32, MRPS6, MS4A4A, MS4A6A, MTHFD2, MVP, MX1, MYD88, NAA40, NADK, NAE1, NAPEPLD, NCALD, NCSTN, NDST1, NDUFS2, NEU1, NFE2L1, NHSL3, NIBAN2, NIT1, NKIRAS2, NLN, NLRC3, NLRP12, NLRP3, NOL11, NPLOC4, NPRL3, NSMCE3, NUBP1, OAS1, ODF2L, OPRL1, OPTN, OSBPL2, OSCAR, P2RX1, PADI4, PAFAH2, PAQR7, PARP14, PARP15, PBX2, PCID2, PCK2, PDAP1, PDXK, PER1, PFN2, PGAM1, PGBD1, PGM2L1, PGPEP1, PHAF1, PHF10, PHLDA1, PHLPP2, PHOSPHO2, PIGC, PIK3AP1, PILRA, PLBD2, PLD1, PLD2, PLEKHA8, PLIN3, PLXDC1, POU6F1, PPP1R10, PPP1R13B, PPP1R2, PPP3CC, PPT2, PRAM1, PRDX1, PRELID3B, PRF1, PRKACA, PRKCH, PRKRA, PRMT5, PSMB2, PSMB6, PSMC3, PSMD4, PTCD3, PTK2, PTPN6, PTX3, PURA, PYGL, QSOX1, RAB24, RAB29, RAB3D, RAB40B, RAD51, RAF1, RBBP8, RBMS2, RCSD1, RFLNB, RHBDF2, RILPL2, RINT1, RNF135, RNF19B, RNF41, RORC, RPGRIP1L, RSAD2, RUNX3, S1PR3, S1PR5, SBDS, SCARF1, SCCPDH, SEC22C, SECTM1, SELENON, SEMA4A, SEMA4C, SEMA4D, SEMA4F, SEPHS2, SEPTIN8, SESTD1, SFT2D3, SGSM1, SHQ1, SINHCAF, SKAP1, SLAMF1, SLAMF6, SLC12A4, SLC25A32, SLC25A42, SLC2A3, SLC2A9, SLC30A4, SLC35D1, SLC38A1, SLC39A14, SLC41A1, SLC43A3, SLC49A3, SLC4A7, SLC6A12, SLC7A7, SLCO3A1, SMARCD2, SNN, SNX11, SNX21, SNX27, SNX8, SQOR, SREK1IP1, SRSF10, SRSF2, STAC3, STAMBPL1, STARD9, STAT2, STK17A, STK39, SUFU, SULF2, SUOX, SVIL, SYTL2, TACSTD2, TADA1, TBC1D1, TBC1D8, TBX21, TBXAS1, TC2N, TCTN2, TENT5A, TGOLN2, THRAP3, TIA1, TIAL1, TIMM10, TIMP2, TK2, TLCD3A, TM9SF1, TM9SF4, TMEM106C, TMEM126B, TMEM127, TMEM150B, TMEM182, TMEM209, TMEM50B, TMSB10, TMT1B, TNFSF10, TNS3, TP53RK, TPD52L2, TPI1, TRAF5, TRIM26, TRIM69, TRIOBP, TRPM2, TRPV3, TSC22D2, TSLIG2, TSPAN4, TTC19, TTC22, TTC39C, TTYH3, UBE2L6, UBN1, UNC93B1, USF1, USP28, VAMP2, VAMP5, VCAN, VDR, VSTM1, WDFY4, WIPI1, XRCC4, ZBTB3, ZBTB6, ZC3H8, ZDHHC5, ZFHX3, ZFP82, ZMYND15, ZNF12, ZNF181, ZNF26, ZNF287, ZNF443, ZNF461, ZNF516, ZNF529, ZNF566, ZNF599, ZNF629, ZNF678, ZNF831, ZNF92, ZSWIM1

Column: ART-77-439-s001.xlsx-Supplementary_Table_11_-_TF_act-TF
Genes (627): ABL1, AHR, AIP, AIRE, APEX1, AR, ARID1A, ARID1B, ARID3A, ARID3B, ARID4A, ARID4B, ARID5B, ARNT, ARX, ASCL1, ASCL2, ATF1, ATF2, ATF3, ATF4, ATF5, ATF6, ATF7, BACH1, BACH2, BARX1, BARX2, BATF, BCL11A, BCL11B, BCL3, BCL6, BCLAF1, BCOR, BHLHA15, BHLHE40, BHLHE41, BMAL1, BMAL2, BRCA1, BRD4, BTG2, CDX1, CDX2, CEBPA, CEBPB, CEBPD, CEBPE, CEBPG, CEBPZ, CHD4, CIITA, CLOCK, CREB1, CREB3, CREB5, CREBBP, CREBZF, CREM, CRX, CTBP1, CTBP2, CTCF, CTCFL, CTNNB1, CUX1, CXXC1, DAXX, DBP, DDIT3, DEAF1, DLX2, DLX3, DLX4, DLX5, DMAP1, DMTF1, DNMT1, DNMT3A, DNMT3B, DOT1L, E2F1, E2F2, E2F3, E2F4, E2F5, E2F6, E2F7, E4F1, EBF1, EGR1, EGR2, EGR3, EGR4, EHF, ELF1, ELF2, ELF3, ELF4, ELK1, ELK3, ELK4, EN1, ENO1, EOMES, EP300, EPAS1, ERF, ERG, ESR1, ESR2, ESRRA, ESRRB, ESRRG, ETS1, ETS2, ETV1, ETV2, ETV3, ETV4, ETV5, ETV6, ETV7, EWSR1, EZH2, FEV, FGF2, FHL2, FLI1, FOS, FOSB, FOSL1, FOSL2, FOXA1, FOXA2, FOXC1, FOXC2, FOXD3, FOXE1, FOXF2, FOXG1, FOXH1, FOXI1, FOXJ1, FOXL2, FOXM1, FOXN1, FOXO1, FOXO3, FOXO4, FOXP1, FOXP3, FOXQ1, GABPA, GATA1, GATA2, GATA3, GATA4, GATA5, GATA6, GCM1, GFI1, GFI1B, GLI1, GLI2, GLI3, GRHL2, GRHL3, GTF2I, GTF2IRD1, GTF3A, HAND1, HAND2, HBP1, HCFC1, HDAC1, HDAC3, HDAC4, HDAC5, HDAC7, HDAC9, HDGF, HES1, HESX1, HEY1, HEY2, HHEX, HIC1, HIF1A, HINFP, HIPK2, HIVEP1, HLF, HLX, HMGA1, HMGA2, HMGB2, HNF1A, HNF1B, HNF4A, HOXA1, HOXA10, HOXA13, HOXA5, HOXA7, HOXA9, HOXB1, HOXB13, HOXB2, HOXB3, HOXB4, HOXB7, HOXC13, HOXC6, HOXC8, HOXD1, HOXD13, HOXD3, HR, HSF1, HSF2, HSF4, HTATIP2, ID1, ID2, ID3, ID4, IKZF1, ING4, IRF1, IRF2, IRF3, IRF4, IRF5, IRF6, IRF7, IRF8, IRF9, IRX1, ISL1, JARID2, JDP2, JUN, JUNB, JUND, KAT2B, KAT5, KAT6A, KAT6B, KAT7, KCNIP3, KDM2A, KDM5A, KDM5B, KDM5C, KDM5D, KLF1, KLF10, KLF11, KLF12, KLF13, KLF15, KLF2, KLF3, KLF4, KLF5, KLF6, KLF7, KLF8, KLF9, KMT2A, KMT2B, LEF1, LHX2, LHX8, LITAF, LMO2, LMX1B, LRRFIP1, LYL1, MAF, MAFA, MAFB, MAFG, MAFK, MAML1, MAX, MAZ, MBD1, MBD2, MECOM, MECP2, MED1, MEF2A, MEF2C, MEF2D, MEIS1, MEIS2, MEOX2, MITF, MKX, MLXIP, MLXIPL, MNT, MSC, MSX1, MSX2, MTA1, MTA3, MTF1, MTF2, MXD1, MXI1, MYB, MYBL1, MYBL2, MYC, MYCN, MYF5, MYF6, MYOD1, MYOG, MYRF, MZF1, NAB2, NANOG, NCOA1, NCOA2, NCOA3, NCOR1, NCOR2, NEUROD1, NEUROD2, NEUROD6, NEUROG2, NEUROG3, NFAT5, NFATC1, NFATC2, NFATC3, NFATC4, NFE2, NFE2L1, NFE2L2, NFE2L3, NFIA, NFIB, NFIC, NFIL3, NFIX, NFKB1, NFKB2, NFKBIB, NFKBIZ, NFYA, NFYB, NFYC, NKRF, NKX2-1, NKX2-2, NKX2-5, NKX3-1, NKX6-1, NONO, NOTCH1, NOTO, NPAS2, NPM1, NR0B1, NR0B2, NR1D1, NR1H2, NR1H3, NR1H4, NR1I2, NR1I3, NR2C1, NR2C2, NR2E1, NR2F1, NR2F2, NR3C1, NR3C2, NR4A1, NR4A2, NR4A3, NR5A1, NR5A2, NR6A1, NRF1, NRG1, NRL, NSD2, NUPR1, OLIG2, ONECUT1, OTX2, OVOL1, PARK7, PATZ1, PAWR, PAX2, PAX3, PAX5, PAX6, PAX7, PAX8, PBRM1, PBX1, PBX2, PDX1, PEG3, PGR, PHF20, PHOX2A, PIN1, PITX1, PITX2, PITX3, PKNOX1, PLAG1, PLAGL1, PLAGL2, PML, POU1F1, POU2F1, POU2F2, POU2F3, POU3F1, POU3F2, POU4F1, POU4F2, POU5F1, PPARA, PPARD, PPARG, PPARGC1A, PRDM1, PRDM2, PREB, PROP1, PROX1, PTF1A, PURA, RARA, RARB, RARG, RB1, RBPJ, RCOR2, REL, RELA, RELB, REST, RFX1, RFX5, RORA, RORC, RUNX1, RUNX2, RUNX3, RXRA, RXRB, SALL2, SALL3, SALL4, SATB1, SATB2, SETBP1, SFPQ, SIM2, SIN3A, SIRT1, SIX1, SKIL, SMAD1, SMAD2, SMAD3, SMAD4, SMAD5, SMAD6, SMAD7, SMARCA1, SMARCA4, SMARCA5, SMARCB1, SMARCC1, SNAI1, SNAI2, SOX10, SOX11, SOX17, SOX2, SOX4, SOX5, SOX6, SOX9, SP1, SP2, SP3, SP4, SP7, SPDEF, SPI1, SPIB, SPIC, SREBF1, SREBF2, SRF, SRSF2, SRY, SSRP1, STAT1, STAT2, STAT3, STAT4, STAT5A, STAT5B, STAT6, STOX1, TADA2A, TAF1, TAL1, TBP, TBPL1, TBPL2, TBX1, TBX15, TBX18, TBX2, TBX21, TBX3, TBX5, TBXT, TCF12, TCF21, TCF3, TCF4, TCF7, TCF7L2, TEAD1, TEAD4, TEF, TET1, TFAM, TFAP2A, TFAP2B, TFAP2C, TFAP4, TFCP2, TFDP1, TFDP2, TFDP3, TFE3, TGFB1I1, TGIF1, THAP11, THRA, THRB, TLX1, TLX3, TOX3, TP53, TP63, TP73, TRERF1, TRIM28, TRPS1, TSC22D1, TTF1, TWIST1, TWIST2, UBTF, USF1, USF2, VDR, VENTX, VEZF1, VHL, VSX2, WT1, WWTR1, XBP1, YAP1, YBX1, YBX3, YY1, ZBED1, ZBTB14, ZBTB16, ZBTB17, ZBTB32, ZBTB33, ZBTB4, ZBTB7A, ZBTB7B, ZEB1, ZEB2, ZFHX3, ZFP42, ZFPM1, ZFPM2, ZGLP1, ZGPAT, ZHX2, ZIC1, ZKSCAN7, ZNF143, ZNF148, ZNF160, ZNF236, ZNF263, ZNF300, ZNF331, ZNF335, ZNF350, ZNF354C, ZNF362, ZNF382, ZNF384, ZNF395, ZNF436, ZNF699, ZNF76, ZNF804A, ZNF91
